Gene lists read by software from the paper's tables and supplementary files (Rummagene). Names were converted to human gene symbols, whatever the organism studied; row order is not kept.

Genes (7): C1QA C3AR1 CD55 FCER1G FCGR1A FCGR2A FCGR2B
Column: 1475-2875-12-392.nxml--Gene
Caption: in malarial infection. Fc receptors suppressed STAT4 expression or STAT4 suppressed Fc receptors (Table **5**)  Correlation between Fc receptor/complement receptor and STAT1/STAT4 in acute febrile malariaFCER1GFCGR1AFCGR2AFCGR2BFasC3ARDAFC1QAProperdin

Paper: PMC3928643
